Gene lists read by software from the paper's tables and supplementary files (Rummagene). Names were converted to human gene symbols, whatever the organism studied; row order is not kept.

Genes (12): ALKBH5, FTO, IGF2BP1, IGF2BP2, METTL14, METTL3, METTL5, WTAP, YTHDC1, YTHDF1, YTHDF2, YTHDF3
Column: cancers-15-01033.nxml--m6A_Component
Caption: m6A in TC is important to determine the most effective therapeutic strategy for TC (**Table 1**)  The roles of m6A enzymes in endocrine cancer progressionMETTL3FTOIGF2BP2METTL14WTAPALKBH5YTHDF1YTHDF2IGF2BP1METTL5YTHDF3YTHDC1

Paper: PMC9954123
